Paper: PMC9096573
Gene lists read by software from the paper's tables and supplementary files (Rummagene). Names were converted to human gene symbols, whatever the organism studied; row order is not kept.

Column: 6567916.f6.docx-0-Gene
Caption: Table S2: drugs  Click here for additional data file
Genes (8): ADRB2, AGER, CDKN3, GJB2, SFTPC, SLC2A1, SLC6A4, SSR4

Column: 6567916.f5.docx-0-Table_S1_ERS-related_genes_obtained_from_the_previous_literature_total_785
Caption: Table S1: ERS-related genes obtained from the previous literature (total 785)  Click here for additional data file
Genes (784): ABCC8, ABL1, ACAN, ACE, ACP1, ACTC1, ADAM10, ADAMTSL1, ADIPOQ, ADRB2, AFP, AGER, AGR2, AGR3, AGTR1, AIF1, AIFM1, AKAP9, AKT1, ALB, ALG1, ALG11, ALG13, ALG2, ALG3, ALOX15, AMFR, ANK2, ANXA5, APAF1, APEX1, APOA1, APOA4, APOB, APOE, APP, AQP11, ARL6IP1, ARSA, ARSG, ARSH, ASPH, ATF3, ATF4, ATF6, ATF6B, ATM, ATP2A1, ATP2A2, ATP2A3, ATP2C1, ATXN2, ATXN3, AUP1, AVP, BACE1, BAG1, BAG6, BAK1, BAX, BBC3, BCAP31, BCL2, BCL2L1, BCL2L11, BDNF, BECN1, BET1, BGLAP, BMP2, BNIP1, BOK, BRCA1, BRSK2, BSCL2, BSG, C1R, C1S, C9orf72, CACNA1C, CACNA1S, CACNB4, CALHM1, CALM1, CALR, CALR3, CAMK2G, CANT1, CANX, CAPN1, CAPN2, CASP12, CASP2, CASP3, CASP4, CASP7, CASP8, CASP9, CASQ1, CASQ2, CAT, CAV1, CAV3, CCDC47, CCDC88B, CCL2, CCND1, CCR6, CD36, CD4, CD40, CD8A, CDC42, CDH2, CDIPT, CDK1, CDK5, CDKAL1, CDKN1A, CDKN3, CEBPB, CERT1, CES1, CFTR, CHERP, CIB1, CISD2, CKAP4, CLCN1, CLGN, CLN3, CLU, CNGA3, COG7, COL10A1, COL1A1, COL1A2, COL2A1, COL9A1, COL9A2, COL9A3, COMP, COMT, COPA, COPB1, CP, CPQ, CPT2, CR2, CREB1, CREB3, CREB3L1, CREB3L2, CREB3L3, CREBRF, CRH, CRHR1, CRP, CRYAA, CRYAB, CST3, CSTB, CTNNB1, CTSB, CTSD, CTSK, CUL1, CXCL8, CXCR4, CYB5A, CYB5R3, CYB5R4, CYBA, CYBB, CYCS, CYP1A1, CYP1A2, CYP21A2, CYP2E1, DAB2IP, DCN, DDIT3, DDOST, DDRGK1, DERL1, DERL2, DERL3, DES, DHCR24, DHCR7, DMD, DMPK, DNAH8, DNAJA1, DNAJB1, DNAJB11, DNAJB12, DNAJB2, DNAJB9, DNAJC10, DNAJC3, DNM1L, DPAGT1, DPM1, DPM2, DRD5, DSC2, DSG2, DSG3, DSP, DSPP, DUSP19, DYSF, EBP, ECPAS, EDEM1, EDEM2, EDEM3, EDN1, EDNRA, EEF1A1, EEF2, EGF, EGFR, EGR1, EIF2AK1, EIF2AK2, EIF2AK3, EIF2AK4, EIF2S1, EIF4E, ELANE, ELAVL1, ELN, EMD, ENO2, EPM2A, EPO, ERAP1, ERAP2, ERGIC2, ERGIC3, ERLEC1, ERLIN1, ERLIN2, ERMP1, ERN1, ERN2, ERO1A, ERO1B, ERP27, ERP29, ERP44, ESR1, ESYT1, ESYT2, F2, F8, F9, FABP1, FAF2, FAS, FASLG, FBXO6, FGFR3, FICD, FKBP10, FKBP14, FKBP5, FKRP, FLNB, FMR1, FN1, FOS, FOXO1, FOXO3, FOXRED2, FPR2, FURIN, FUS, G3BP1, G6PC1, G6PC3, G6PD, GABARAP, GABARAPL1, GANAB, GAPDH, GATA1, GBA1, GBF1, GCG, GET3, GET4, GFAP, GJA1, GJB2, GLA, GOLGA2, GOLPH3, GORASP2, GOSR1, GP6, GPER1, GPR37, GPT, GPX1, GSK3B, GSR, GSTM1, GSTP1, GUSB, H6PD, HERPUD1, HEXA, HFE, HIF1A, HLA-A, HLA-B, HLA-DRA, HLA-DRB1, HLA-DRB3, HM13, HMGB1, HMGCR, HMOX1, HP, HSD11B1, HSD11B2, HSD17B10, HSD17B12, HSF1, HSP90AA1, HSP90AB1, HSP90B1, HSPA1A, HSPA1B, HSPA1L, HSPA2, HSPA4, HSPA5, HSPA6, HSPA8, HSPA9, HSPB1, HSPD1, HSPH1, HTRA2, HTT, HYOU1, IAPP, ICAM1, ICMT, IER3IP1, IFNG, IGF1, IGF2BP2, IGF2R, IL10, IL1B, IL6, IL7, INPP5K, INS, INSIG1, INSR, IREB2, ITGB1, ITIH4, ITPR1, ITPR2, ITPR3, IVL, JKAMP, JPH1, JPH2, JPH3, JPH4, JUN, JUP, KCNE1, KCNH2, KCNJ11, KCNQ1, KDELR1, KDELR2, KDR, KEAP1, KNG1, KPNB1, KRT14, KTN1, LDLR, LEP, LGI4, LIPC, LMAN1, LMAN2, LMNA, LNPK, LPIN1, LPL, LRP5, LRRK2, M6PR, MAN1A1, MAN1B1, MAN2A1, MANF, MAP1LC3A, MAP1LC3B, MAP2, MAP2K1, MAP2K7, MAP3K5, MAPK1, MAPK10, MAPK14, MAPK3, MAPK8, MAPK8IP1, MAPK9, MAPKAPK2, MAPT, MARCHF6, MATN1, MATN3, MBTPS1, MBTPS2, MCL1, MDM2, MFN2, MGAT5, MGST1, MIA2, MMP2, MMP9, MOGS, MPO, MTOR, MTTP, MYC, MYH6, MYH7, MYOC, NCK1, NCK2, NFE2L1, NFE2L2, NFKB1, NGF, NGLY1, NHLRC1, NLRP1, NLRP3, NNT, NOS1, NOS2, NOS3, NOTCH1, NOTCH3, NOX4, NPC1, NPLOC4, NPPB, NPY, NQO1, NR3C1, NR3C2, NSFL1C, NUPR1, OPA3, ORAI1, ORMDL3, OS9, OSBP, OSBPL3, OSBPL8, OXT, P4HB, P4HTM, PARK7, PARP1, PCSK9, PDCD6, PDIA2, PDIA3, PDIA4, PDIA6, PIEZO1, PIGN, PIK3CG, PIK3R1, PINK1, PKD1, PKD2, PKP2, PLA2G6, PLN, PLOD2, PML, PMM2, PNKD, POMC, PON1, PON2, POR, PPARA, PPARG, PPARGC1A, PPIB, PPP1CA, PPP1R15A, PPP1R15B, PRDM10, PRDX1, PRDX4, PRDX5, PRKAA1, PRKAA2, PRKCA, PRKCD, PRKCSH, PRKN, PRL, PRNP, PSEN1, PSEN2, PSMA5, PSMD2, PTEN, PTGIS, PTGS1, PTGS2, PTH, PTK2, PTPN1, PTPN11, PXN, QDPR, RAB10, RAB1A, RAB1B, RAB2A, RAB6A, RAC1, RB1, RBX1, RCN1, RCN2, RECK, RELA, RER1, RHBDD1, RHOA, RNF139, RNF185, RNF186, RNF5, RNFT1, RPN1, RPN2, RPS27A, RPSA, RRBP1, RSAD2, RTN1, RTN3, RTN4, RUNX2, RYR1, RYR2, RYR3, SAR1A, SAR1B, SCAMP5, SCAP, SCD, SCFD1, SCG5, SCN2A, SCN4A, SCN5A, SDF2L1, SEC11A, SEC13, SEC16A, SEC22B, SEC23A, SEC23B, SEC23IP, SEC24B, SEC24C, SEC31A, SEC31B, SEC61A1, SEC61B, SEC61G, SEC62, SEC63, SEL1L, SELENOF, SELENOK, SELENON, SELENOS, SERP1, SERP2, SERPINA1, SERPINA2, SERPINA3, SERPINA7, SERPINC1, SERPINE1, SERPINH1, SERPINI1, SESN2, SET, SFTPC, SGK1, SGPP1, SGPP2, SGTA, SHC1, SHH, SHISA5, SIGMAR1, SIL1, SIRT1, SKP1, SLC26A2, SLC2A1, SLC37A4, SLC6A4, SLC8A1, SLN, SNAP25, SNCA, SOAT1, SOD1, SOD2, SOX9, SP1, SPAST, SPP1, SQSTM1, SRC, SREBF1, SREBF2, SRP68, SRPRA, SRPRB, SSR1, SSR2, SSR3, SSR4, STARD3, STAT3, STAU1, STBD1, STIM1, STING1, STIP1, STT3A, STUB1, STX17, STX18, SURF4, SVIP, SYVN1, TAP1, TAP2, TAPBP, TARDBP, TCF7L2, TERT, TEX264, TF, TFEB, TFG, TFRC, TG, TGFB1, TGFB3, TGM2, TH, THBS1, TIA1, TLR2, TLR4, TLR9, TMBIM6, TMCC1, TMCO1, TMED10, TMED2, TMED4, TMED7, TMED9, TMEM117, TMEM208, TMEM214, TMEM259, TMEM33, TMEM43, TMTC3, TMX1, TMX3, TNF, TNFRSF10B, TNFRSF1A, TNFSF10, TNFSF11, TOMM40, TOR1A, TOR1B, TP53, TPP1, TRAF2, TRAM1, TRAPPC2, TRDN, TRIB3, TRIM13, TRIP11, TRPC1, TRPC4, TRPM4, TRPV4, TTN, TTPA, TTR, TUSC3, TXN, TXNDC12, TXNDC5, TXNIP, TYR, U2AF1, UBA52, UBAC2, UBB, UBC, UBE2D1, UBE2D2, UBE2D3, UBE2G1, UBE2G2, UBE2J1, UBE2J2, UBE2K, UBE4B, UBL4A, UBQLN1, UBQLN2, UBQLN4, UBXN4, UBXN8, UFD1, UFL1, UFM1, UGGT1, UGGT2, UGT1A1, USO1, USP19, VAPA, VAPB, VCAM1, VCL, VCP, VDAC1, VEGFA, VIM, VKORC1, VWF, WFS1, WNT1, XBP1, XDH, YKT6, YOD1, ZC3H12A, ZDHHC6, ZFAND2B
